Gene lists read by software from the paper's tables and supplementary files (Rummagene). Names were converted to human gene symbols, whatever the organism studied; row order is not kept.

Genes (26): ARNT, ATOH1, BATF, BRCA1, CEBPA, CREB1, CTCF, EBF1, EOMES, GFY, HIC1, HNF4A, MZF1, NEUROD1, NFIC, NFKB1, NKRF, SOX4, SPI1, SPTBN1, TBX21, TCF3, TRIM63, YY1, ZBTB7B, ZNF345
Column: pcbi.1004271.s017.xlsx-Sheet1-TF
Caption: groups. 68/200 groups are associated with DNase peaks and contain motifs for 38 TFs (**S5 Table**)  TFs associated with each group and ChIP-seq validation for GM127878 DNase-seq peaks.(XLSX)  Click here for additional data file

Genes (26): ARNT, ATOH1, BATF, BRCA1, CEBPA, CREB1, CTCF, EBF1, EOMES, GFY, HIC1, HNF4A, MZF1, NEUROD1, NFE2L1, NFIC, NFKB1, NKRF, SOX4, SPI1, TBX21, TCF3, TRIM63, YY1, ZBTB7B, ZNF345
Column: pcbi.1004271.s018.xlsx-Sheet1-TF
Caption: strong enrichment for transcription factors with known function in B cell identity and activity (**S6 Table**)  Biological significance of TFs underlying GM12878 DNase peaks identified by literature search.(XLSX)  Click here for additional data file

Paper: PMC4446265
